Paper: PMC12138415
Gene lists read by software from the paper's tables and supplementary files (Rummagene). Names were converted to human gene symbols, whatever the organism studied; row order is not kept.

Column: mmc1.docx-0-Candidate_genes
Genes (39): ADRM1, ALB, BABAM2, BLOC1S5, COX16, CREB1, CRYGS, CTNNB1, CUX1, DBX2, DCTN1, EGFL6, ETS1, FAM3C, FNDC3A, GLB1, GLP2R, GPC1, HSPH1, HTR2A, IL5RA, ITGA9, ITM2B, KLHDC4, KRT5, MAF, MRPL3, NDUFA8, NFE2L2, PBX3, PIK3CB, PMEL, RGS3, SLC25A13, SLC8A3, SNRK, TAX1BP1, TMEM131, UQCC5
